Paper: PMC5855681
Gene lists read by software from the paper's tables and supplementary files (Rummagene). Names were converted to human gene symbols, whatever the organism studied; row order is not kept.

Column: ijms-19-00459.nxml--Target
Caption: In this, compartment, miRNAs act on gene promoters, both activating and repressing gene expression (**Table 3**)  MicroRNAs acting as transcriptional regulatorHOXD4IL24IL32NFI-APOLR3DCDH1CSDC2PRIGF2COX2Cnnb1
Genes (9): CDH1, CSDC2, HOXD4, IGF2, IL24, IL32, MT-CO2, NFIA, POLR3D
